Paper: PMC3094410
Source: Rummagene, which extracts columns of genes from supplementary tables. Genes are given as human symbols even where the study used another organism, and not in the table's order.

Column: ehp-119-615.nxml--Symbol
Caption: observed a total of 231 altered probes at this time point (see Supplemental Material, **Table 2**)  Neurological genes altered at 72 hpfABI1ANK2ANO3AP3D1BAT2CACNA1ACACNA1CCELSR3COL11A2CSF1RCTSL2ENPP5ERAP1FAT1FRYLGABRR2GRIA3GRM3HEATR5BHIVEP2IGSF9KCNH8KIF1AKIF1BLAMA1LRP1LRP1BMACF1MADDMAPK8MBD5MLL3MOBPMT2AMYCBP2NAV3NCOR2NRXN2NTRK2OSBPL6PCLOPDE4DIPPICALMPOU2F1RELNROBO2RYR3SHANK1SNX26SREBF1SYNE1UBR4VPS13BWDFY3WDR7
Genes (55): IGSF9 KIF1B LAMA1 PICALM PCLO RYR3 PRRC2A CTSV ARHGAP33 ABI1 COL11A2 MYCBP2 GABRR2 ANO3 ENPP5 VPS13B KCNH8 GRM3 GRIA3 OSBPL6 POU2F1 CACNA1C MACF1 CSF1R FAT1 PDE4DIP NRXN2 SHANK1 CACNA1A ANK2 LRP1B NCOR2 CELSR3 HIVEP2 ERAP1 WDFY3 SREBF1 KMT2C MOBP UBR4 WDR7 FRYL RELN HEATR5B MAPK8 MADD AP3D1 MBD5 NTRK2 ROBO2 KIF1A NAV3 LRP1 SYNE1 MT2A
